Source: Rummagene, which extracts columns of genes from supplementary tables. Genes are given as human symbols even where the study used another organism, and not in the table's order.

Genes (298): ABHD11, ACER3, ADAM15, ADAP1, ADPRHL1, AGFG2, ANK3, AQP1, ARSA, ATP5F1D, ATP6V0C, B3GAT3, BACH1, BAD, BAIAP2, BCL6, BCOR, BEND4, BLID, CC2D1A, CCDC68, CCND2, CD14, CD24, CDKN1C, CEACAM1, CEBPD, CIMAP1B, CITED1, CLEC2D, CLIC3, CMC1, COL4A1, CPEB1, CRAT, CRIP1, CRIP2, CSF1, CSTF3, CUEDC1, CYB5R3, CYP4B1, DACH1, DAXX, DCAF15, DCP2, DDX46, DISC1, DLC1, DNASE1L1, DNLZ, DPM2, DYNC2I2, EED, EEIG1, F2RL2, FADS3, FAM117B, FAM174A, FAM20C, FAM89B, FAP, FBLN2, FBN2, FBXW11, FCF1, FCHO1, FGFBP1, FIS1, FKRP, FN3K, FNIP1, FOS, FRS2, GAS2L1, GATD1, GCHFR, GCNT2, GFOD1, GIGYF1, GIGYF2, GINS4, GIPC1, GJC1, GLIS2, GPR52, H1-4, H2AC12, H2AC13, H2AC14, H2AC15, H2AC17, H2AC20, H2AC21, H2AC4, H2BC1, H2BC11, H2BC15, H2BC17, H2BC3, H3C1, H3C10, H3C14, H3C2, H3C3, H3C7, H4C3, HCAR1, HDAC10, HES4, HMGA2, HMGN2, HMOX1, HOXA5, HSF2BP, IGFBP1, IGFBP6, INO80D, INTS1, IQCE, IRX3, ITGB4, JARID2, KCNJ15, KIAA0319L, KLC2, KMT5A, L3MBTL3, LGALS3BP, LIMS3, LIN7C, LIPG, LLGL2, LMNA, LPXN, LRP5, LRRC26, LRRTM2, MAF1, MAMDC4, MANEAL, MAP1B, MAP4, MAPKBP1, MCOLN2, MECOM, MED18, MIB2, MMP10, MOSPD3, MPP4, MRI1, MRPL39, MRPL4, MRPL43, MRPL53, MTCL1, MYADM, MYH10, NAPA, NBL1, NCF1, NECAB3, NEDD4L, NELFB, NFKB2, NOX5, NR4A1, NR4A3, NUAK1, NUDCD1, NUP43, OSBPL9, OTUB1, PACS2, PCBD2, PCDH19, PCDHB11, PCDHGA11, PCDHGA8, PCDHGB4, PCED1B, PCIF1, PDLIM3, PGLS, PHF20L1, PHF8, PITPNM2, PLAAT4, PLAC8L1, PLEKHG6, PODXL, PPHLN1, PPIL2, PPM1B, PRDM1, PRICKLE3, PRR19, PRRX1, PSD3, PTGS1, PTK6, PTPN22, PTPRB, PTPRD, PTRH1, QPCTL, RALGDS, RAP1GAP2, RAP2B, RASSF5, RDH16, RFX2, RGPD5, RGS3, RHOD, RNASEH2C, RND1, RNF128, RPA4, RPS6KB2, RRAD, RREB1, RRP9, RTL8A, RTN2, RUNX1, SAMD10, SAMHD1, SCAMP3, SCG5, SCYL1, SEMA3B, SEMA6D, SENP5, SHARPIN, SIGIRR, SIRT2, SIX2, SLC22A3, SLC30A4, SLC39A3, SLC39A4, SLC4A7, SNCAIP, SNCG, SNTA1, SNX15, SNX27, SNX8, SOD3, SPARCL1, SPIN2B, SPOCK1, SPPL2B, SSBP4, STRN4, SYT17, TAF6, TAGLN2, TAS2R19, TAS2R30, TAS2R31, TAS2R43, TAS2R46, TCIRG1, TEP1, TIMM50, TMEM63A, TPPP, TPPP3, TRDMT1, TRIM44, TRIM47, TRIM65, TRUB2, TSC22D3, TTC3, UACA, UBALD1, UBXN11, VAPA, VEGFB, VPS72, WDR33, WDR36, WNT5B, XRCC2, YIF1B, YJU2, ZDHHC12, ZFPM1, ZNF280C, ZNF385A, ZNF460, ZNF69, ZNF805, ZNRD2
Column: 13046_2022_2259_MOESM2_ESM.xlsx-Sheet1-Symbol
Caption: actually accounted for a total of 192 up-regulated and 282 down-regulated genes (Supplementary file **S1**)  Additional file 2: Supplementary File S1. File contains the list of genes differentially expressed in circulating tumor cells versus solid lesions in MDA-MB-231 xenograft models

Paper: PMC8876758
